Paper: PMC7784321
Source: Rummagene, which extracts columns of genes from supplementary tables. Genes are given as human symbols even where the study used another organism, and not in the table's order.

Column: 12711_2020_Article_597.nxml--Gene_name
Caption: We identified **2**  Selected candidate genes located within the putative selective intervalsPTPN1ATP9APGRUCP1CCHCR1CDSNGABBR1
Genes (7): PGR, PTPN1, CCHCR1, UCP1, ATP9A, CDSN, GABBR1
